Paper: PMC4937336
Source: Rummagene, which extracts columns of genes from supplementary tables. Genes are given as human symbols even where the study used another organism, and not in the table's order.

Column: supp_gkw477_nar-01205-z-2016-File004.xlsx-Sheet1-factor
Caption: SUPPLEMENTARY DATA
Genes (158): FOSL2, NR2C2, SMARCB1, NFATC1, NR2F2, HDAC6, RAD21, STAT1, ZBTB7A, FOSL1, NRF1, GTF2B, CTBP2, SMARCC2, RFX5, MBD4, JUN, SMC3, HDAC8, TEAD4, RUNX3, RBBP5, PML, ELK4, WRNIP1, ZZZ3, ESR1, MYBL2, PRDM1, PAX5, BRF1, REST, SP2, MAX, POU5F1, PHF8, SAP30, CHD2, POLR3A, JUND, FOS, POU2F2, MYC, CHD1, THAP1, BRCA1, TRIM28, JUNB, ELK1, RXRA, EGR1, FOXM1, IRF4, ZNF143, BCL3, HSF1, SIRT6, UBTF, TAL1, CREB1, POLR2A, CCNT2, GABPA, STAT2, ETS1, BCL11A, HDAC1, MTA3, USF1, NFIC, YY1, KDM5B, SIN3A, BATF, ATF3, SP1, NFE2, SPI1, EBF1, SRF, IKZF1, ZNF217, ZEB1, ARID3A, IRF1, USF2, CBX3, TAF7, BCLAF1, TCF12, GATA1, ZNF263, MEF2A, GTF2F1, STAT5A, GATA2, HMGN3, RCOR1, EP300, BACH1, SMARCA4, GATA3, RELA, BDP1, ZKSCAN1, MAZ, HNF4A, TBL1XR1, BRF2, MAFK, NR3C1, NELFE, HDAC2, SP4, NANOG, GTF3C2, CTCF, NFYB, TBP, TFAP2C, SIX5, E2F1, SREBF1, KDM5A, EZH2, ZNF274, SMARCC1, NFYA, CTCFL, E2F4, FOXA1, ELF1, FOXA2, SUPT20H, SETDB1, CEBPD, PBX3, POLR3G, TFAP2A, TAF1, CEBPB, MAFF, TCF3, MEF2C, ATF1, TCF7L2, FOXP2, ZBTB33, SUZ12, BHLHE40, ESRRA, E2F6, PPARGC1A, ATF2, HNF4G, MXI1, STAT3, IRF3

Column: supp_gkw477_nar-01205-z-2016-File005.xlsx-DMR_List-call_genes
Caption: SUPPLEMENTARY DATA
Genes (786): ZNF831, TNIK, KLHDC4, SLC66A2, FAM234B, SRP68, BMAL1, CLIP1, SUN2, ADGRA3, ANO10, SRPK2, TRIO, KLF13, UCP2, CTSS, ITPK1, ITGAE, CRYBB1, EGF, GATAD2A, PRKAG2, CYTIP, RARB, CA6, ALPK2, FGF14, SOBP, SLC12A7, DPP10, ZFAT, PLPP3, PLXND1, MB, ZDHHC11, KCND3, TRPS1, MYOM2, RAP1A, KIAA1217, CBLB, CEP41, ATXN1, TUBGCP2, MEIS2, EBF2, XPNPEP1, PAX2, RUNX3, GRIN3A, MSRB3, SDK1, RELN, OTULINL, CELF2, POU2F2, HNF1B, HERC3, CRTAM, SPTBN2, PLPPR5, SHANK1, FMN1, ARMC3, HELZ, BLM, ZNF83, CSMD1, GMDS, NEMP1, VSTM2A, MELK, PTPRN2, PLAG1, CHD9, RERE, ENOX1, AGPAT3, EGLN3, MVB12B, DYNC1I2, SLC16A11, PLEKHG7, DNAH11, SLC2A1, THUMPD2, PIAS1, PACS1, STX1A, DTX1, PANK4, UBE2D2, GSE1, EHD1, THRAP3, FAM168B, PLEKHA1, CUBN, CD8A, TNFRSF1A, IFNGR1, NECTIN3, CD4, TRIM35, CIAO1, ACTN1, ZC3H12A, FANCA, SLC24A3, SH3BP5, ARL8B, CRYBG3, MAML3, RHOH, SLAMF1, AHI1, GPRC5B, GNS, CACNA1A, GRID2, ABHD3, SLC38A1, PSMD14, CSTPP1, AK9, ADTRP, DDX18, MACF1, ABI3, SH2D4A, EXT1, MAP2K6, TICRR, ATG13, NFATC2, AMPD3, RPS6KA2, DIS3L2, PRKCE, TGFBR2, AOAH, KCNQ1, SMYD3, CASS4, GOSR1, ESR1, KCNK10, SMURF2, TRAK1, IKBKE, SEC14L1, SEMA4D, CFAP54, PLCL2, DAPK1, CD82, PTCH1, SLC9D1, SBNO2, NELL2, PARP11, AOPEP, RASAL2, SLCO1C1, DYM, N4BP3, ELOVL6, SURF4, PLAAT5, VPS13D, RBM28, CD8B, GNAQ, FIP1L1, DPP6, PDHX, HTRA1, GLIS3, CORO1B, TXNL4A, CAMSAP2, ERN1, ANKRD11, CADPS2, TTC17, ASAP1, MYO9A, MINDY1, HOOK3, GALNT11, TASOR2, SEMA4B, DCHS1, POU2AF2, CUL2, TPRG1, EDAR, JMJD6, GALNT18, MOXD1, BRCA2, MCF2L2, EPHB2, NCK2, MAST4, VPS26C, SLC43A1, FCGR3A, PDE4D, SPSB1, TOX2, TTC28, TPCN1, STX2, WNT11, RNASET2, RIN3, ALOX5AP, SIDT1, TNIP3, ZNF429, AUTS2, SORCS3, PDE7B, PPP1CA, WTIP, RAB37, EIF2S3B, CYLD, UBE2E1, ATM, NFIB, TJP2, FBLN7, LCP2, HIPK2, IL6ST, PTPRS, EIF4H, SYNJ2, ABAT, IGFBP7, COA1, IL12RB2, LZTFL1, RAN, AFF3, SPAG9, THEMIS, FMNL2, LHPP, PTPRJ, MAN1A1, BRPF1, ACYP2, STX8, HMG20A, DENND1A, IKZF1, REEP1, LARGE1, KANK4, DOK6, CDH1, SDS, ACSS1, CETP, CTNND2, GHR, MEGF11, ARHGAP8, KLRC1, UNC80, CHD7, GRID1, TMPRSS12, RPL37A, GPCPD1, GRM7, DIDO1, KIF5C, RBMS1, KDM2B, UBAC2, VTI1A, WDFY2, SCN4A, IL37, RANBP17, FBXO40, KLHL33, ZMIZ1, UNC93A, ATP8B2, SLC25A13, TSPAN2, SSBP3, IDE, MSL2, LITAF, AKT2, CDC42SE2, BTBD18, ZBTB7B, FHL2, PARD3B, GNA14, PIGL, QSOX2, PELI2, RPTOR, CDH23, TMEM132B, MAPK1, SEC14L3, NDNF, RAP1GAP2, HDAC4, NLRC5, SYNDIG1, DOCK9, ZBTB16, RNLS, DNAH6, ADAM32, DGKI, PTGFRN, CYP4Z1, ZFYVE9, ZP1, ALMS1, TNFSF10, MFHAS1, WDR27, YEATS2, STAT1, KMT2C, CFAP91, ASXL1, SLC9A9, LPAR3, FOXO3, MSRA, KALRN, NAA16, CUX1, UPP2, OSTF1, PADI2, KDM4B, EXO1, TRAPPC9, DHRS3, GRB2, CACHD1, CD5, TOM1L2, MLC1, GALNT6, ADAMTS17, PTPRE, OSBPL10, SUPT5H, SUPT3H, CREBBP, CD53, RAPGEFL1, ARAP1, NUP50, PDE6A, ATXN7L1, ITPKB, SCN8A, KCNMA1, MALRD1, MYH9, DAB1, COL14A1, PROM1, SNRPA, TRAF2, MB21D2, NRBF2, ZPLD1, ZC3H18, DEAF1, IL1R2, SKA1, CACNA1C, RFX2, PITPNM2, KSR2, CHFR, COMMD7, KLRF2, PCED1B, PRTFDC1, MAP2K2, SLC17A2, USP30, TMPRSS3, PAX5, TMEM63A, PSD4, NT5E, CCND3, PIP4K2A, ATAT1, EVI5, ENTHD1, CARD11, PPP2R5C, RXFP1, MBNL2, APOL3, C11orf21, MPDZ, CSRNP2, PCSK5, QTMAN, OLFM2, PLXNA4, LYSMD4, OTOG, LYRM4, MRAS, PTPRR, NGEF, NIPAL3, ITM2C, ANXA9, MGME1, PAXBP1, PLEKHG1, CCDC88C, SLC1A1, EGFR, WFDC1, ANXA4, DPH6, CDH13, HEXB, ZNF217, RESF1, TSPAN14, GRK5, TANC1, TNK2, ANXA6, SRRM3, DSCAML1, WAPL, CSGALNACT1, MTUS1, HIVEP2, NIBAN1, TENM4, SPATA31F1, ELMO1, MAEA, DEPTOR, NMUR1, MMS19, CAP1, HPCAL1, UBAP1, RGS3, VPS37C, TBC1D10C, MYT1L, HNRNPUL1, OSBPL3, LAMA3, TRIB2, TTC39C, AP1M1, CD247, RAB11FIP4, CMTM8, ZNF589, SPG11, CLVS1, CLEC16A, PREX1, SHROOM3, SOCS3, DHDH, TPST2, CCN4, MAPK6, CD6, MAPK10, SERTAD2, KCNJ4, AKT1, ABLIM2, RREB1, RESP18, EMP2, FOXK1, ARHGEF7, CADM1, CDH9, NDFIP2, ERCC6, KCNJ6, HIVEP3, GPR158, ZDHHC21, MYO10, LY96, ST18, EPCAM, OGG1, ABCC4, RNFT2, CSPG4, SLC30A8, VPS13B, REPS1, TNFRSF10A, RBL1, SLC25A21, NELL1, FOXP1, APBB2, KIT, MYO3B, NAP1L4, IKZF3, ARPP21, PADI4, ZFAND2B, PIK3CD, VGLL4, RNF213, IMMP2L, CHRND, ALPK1, RALGAPB, RUNX1, ABTB2, ERI3, VXN, CXXC5, CDH8, PRR18, TBCD, CHRNB3, SYNCRIP, FBXL17, DPYD, CEP192, ARHGEF1, STRN3, DIXDC1, ZNF462, ANKRD55, GTF2E1, JCAD, MBOAT2, NECAP2, TBC1D10A, FAF1, DNM3, FBXO16, FAM107B, ADGRG1, QRICH2, RIN2, HNRNPDL, IRAK1BP1, GLB1, DST, CNTN4, UNC5C, GSTO2, CD226, DAB2IP, IL6R, CCDC14, LDB2, ZHX2, TC2N, PDK1, ACSL1, BBX, SPRED2, CA10, CPNE2, CAPZA2, WDR82, EPS15L1, SNTG2, TNRC6B, DGKZ, NOL4L, PRKCB, DNAJC5B, ADD3, IFT122, BRPF3, SPTY2D1, APCDD1, EFTUD2, MYH14, DTNA, RPS6KA1, HSPA12A, PLCL1, ADNP2, STYXL1, SMAP2, CHSY1, TENM2, GATA3, SIGLEC10, CCR4, RBM20, ST3GAL5, GARRE1, IGFN1, PASK, XYLT1, SERPINB9, RPS15A, CDK6, SLC38A4, TSPAN11, GPR55, ISG20, MNAT1, KANK1, IL2RB, SGIP1, GRAP2, ST6GALNAC4, HMBOX1, SPOCK2, ATP9A, ZDHHC14, CARMIL1, IQSEC1, HVCN1, TNFSF14, POLR2B, ERGIC1, RAD51B, PTPRA, LASP1, C2CD2, LDLRAD4, SH3BP5L, SKI, SMAD7, MYBL2, MTCL1, GRK7, FHOD3, GDPD5, SDCCAG8, LIMS2, HELQ, CXCR4, KHDRBS2, EHD4, MRPS25, PPM1L, NPR2, LEKR1, FAT2, TIAM1, SH3TC1, PADI1, FGD3, HMCN1, QTGAL, NKD1, RASA3, FLNB, ROBO1, NAGLU, DUS2, FHIP2A, HEATR3, AGBL3, DPF3, ATPAF2, ITPR3, HBS1L, SMAD3, MMRN1, RALGPS1, TARBP1, ZAP70, BATF3, ITPR2, PEBP4, PLCXD3, P4HA1, AHNAK, ABR, MAD1L1, TTYH3, ACTN4, EIF2B5, LZTS1, ERBB4, KAT6B, MSI2, PLEKHA5, SORCS2, WWOX, SFT2D2, SATB1, NFATC1, FKBP11, VWA3B, IL4R, HSD17B4, FBXO38, PTPRT, DCDC1, IL19, FBLN2, DCDC2C, PSME3IP1, HUS1, IPCEF1, MORN3, STARD9, AMZ1, CRTC3, NET1, FHIT, LIPC, NUDCD3, PDE3B, RORA, AGO2, PARP12, TBC1D5, ATP2B2, ESYT2, CFAP46, ENSA, LAMC2, EYA2, COP1, CCNG2, TRAT1, TBC1D22A, TACR3, DIP2C, PLB1, ADA, ZBTB24, ADARB1, GAK, VPS11, TSHR, GPC6, PRKAR2A, C10orf90, RPL39L, RFT1, ARID5B, MTA3, KLHL29, ZNF511, DACH1, SARDH, H4C13, PSMB5, ATF1, CD200, CD28, ADAM23, KCNK5, SUMF1, SFMBT2, EPHA8, NMT2, ABCD3, CACUL1, CPE

Column: supp_gkw477_nar-01205-z-2016-File005.xlsx-DMR_List-overlapped_genes
Caption: SUPPLEMENTARY DATA
Genes (765): LHPP, EHD4, IKZF3, SUMF1, SMAD3, CHFR, TENM4, AUTS2, PDE4D, TTC39C, EPS15L1, IL37, EVI5, CBLB, GAK, ZNF429, SUN2, SBNO2, DOK6, ARHGEF7, QRICH2, TANC1, STYXL1, DACH1, C10orf90, GLB1, ANXA6, SEC14L1, IL1R2, PIP4K2A, RAP1A, ANXA4, MSRA, HSPA12A, COL14A1, MAPK10, IQSEC1, PIAS1, HELZ, PLCL1, ITGAE, MCF2L2, GDPD5, ACTN1, TPRG1, RAB37, SH3BP5, CARD11, RAN, ZMIZ1, SLC2A1, NECAP2, KLHDC4, SH3TC1, BBX, KAT6B, SNRPA, PRKCE, KMT2C, PREX1, MELK, ADNP2, ITPR2, ABHD3, CD247, CLVS1, ZNF589, UPP2, VXN, CUX1, TBC1D5, GRID1, RAPGEFL1, ELOVL6, PARP12, CREBBP, LCP2, RESP18, BLM, BRPF1, LIMS2, DAPK1, PTGFRN, SORCS3, POU2AF2, TMEM132B, MLC1, SLC66A2, TPCN1, HTRA1, ATXN7L1, TUBGCP2, SARDH, SIDT1, NUP50, HSD17B4, ZDHHC21, FMNL2, ZDHHC14, SLC25A13, MAML3, SURF4, LIPC, PLPP3, SKI, ATP2B2, WNT11, SGIP1, DAB2IP, SNTG2, APBB2, PASK, QTGAL, PLEKHG7, EIF4H, PTCH1, SLC30A8, QSOX2, DCDC1, AHNAK, PTPRR, SLAMF1, HDAC4, GSE1, IL19, FBLN2, PARP11, KCNMA1, RGS3, GRB2, PDHX, DIXDC1, PITPNM2, TRAPPC9, NLRC5, IL6ST, TNFSF10, ATF1, ATPAF2, CCDC88C, ERCC6, DTNA, FOXP1, UBE2E1, PELI2, SFMBT2, ZFYVE9, CSRNP2, NELL2, MRAS, OGG1, TNIK, VPS11, ABI3, TRPS1, RBM20, LAMC2, IFNGR1, DGKI, RIN2, CACUL1, SMAP2, DUS2, SMURF2, GNS, DDX18, PCED1B, FAF1, CRYBB1, EDAR, FHIT, EIF2S3B, KIT, LDB2, RBL1, TGFBR2, KDM4B, CD8A, NKD1, IL12RB2, SLC38A4, PRKAG2, EXT1, DYNC1I2, TPST2, RFT1, MEIS2, KHDRBS2, FOXK1, CFAP91, TNFSF14, CAPZA2, SERTAD2, RORA, KLHL33, HIVEP3, MALRD1, CCN4, PANK4, ADAM23, RUNX3, CD226, ATP9A, ZBTB16, DYM, SLC1A1, GATAD2A, UBAP1, DNAH11, CDH8, PLEKHG1, CHD9, FMN1, MYO10, EHD1, HNRNPDL, MB21D2, SMAD7, MBNL2, CRYBG3, NIPAL3, EGFR, CHRND, DIP2C, ERI3, GARRE1, IRAK1BP1, FIP1L1, SPOCK2, WDR27, RPL37A, ABLIM2, KCNJ6, HMG20A, DIS3L2, UNC5C, CACNA1A, EIF2B5, OSTF1, JMJD6, HEXB, SLC24A3, CD53, CPE, NFATC1, GPR55, IGFN1, SEC14L3, P4HA1, TC2N, ARPP21, RPS6KA1, CRTAM, SH3BP5L, HIVEP2, VPS13D, KALRN, RFX2, ACYP2, HUS1, MTUS1, LYSMD4, PLCXD3, TNFRSF1A, NAA16, IPCEF1, UCP2, MMS19, SCN4A, NELL1, CLEC16A, ITPKB, GMDS, SLC43A1, SEMA4B, GPC6, MFHAS1, CEP41, ADGRA3, PARD3B, EPHB2, IMMP2L, PDE6A, CHRNB3, USP30, PDE3B, PSMB5, NMUR1, ZC3H18, ITM2C, CHSY1, POU2F2, SUPT3H, LASP1, COP1, KLRF2, ENSA, DNAH6, ANKRD11, KANK4, CFAP46, CADM1, N4BP3, EGF, TNIP3, NET1, AKT2, TMPRSS3, HVCN1, GNAQ, DEAF1, CDC42SE2, FGD3, GRAP2, FBXO38, CA10, ZNF831, CCDC14, MEGF11, GLIS3, PADI1, WDR82, ARMC3, ARID5B, CFAP54, GHR, RESF1, AP1M1, TNRC6B, SYNCRIP, MTCL1, SOCS3, GRIN3A, MORN3, ERN1, MYBL2, AOPEP, DAB1, FGF14, STX2, TSPAN2, LITAF, SLC12A7, TMEM63A, CYLD, KCNJ4, PLPPR5, RNF213, DHDH, ESYT2, EPHA8, PPM1L, SPTY2D1, TRIO, UBAC2, CTSS, AGBL3, SRPK2, PRKAR2A, TOM1L2, GNA14, TRAK1, GSTO2, DPP6, CHD7, NOL4L, TICRR, HNF1B, TSPAN14, RNFT2, MAN1A1, SERPINB9, CXCR4, HMBOX1, EYA2, CD28, STX8, DHRS3, BMAL1, RBMS1, OTULINL, HIPK2, PLEKHA1, ANO10, VTI1A, RPL39L, RHOH, WDFY2, NEMP1, GALNT6, C2CD2, SMYD3, PLAG1, ADTRP, MRPS25, DSCAML1, WWOX, REEP1, ENOX1, FBXO16, APOL3, AMZ1, FAT2, IL2RB, CD4, HELQ, DNM3, UNC80, KCND3, DPF3, TNK2, ABR, POLR2B, RPS6KA2, RAD51B, PIK3CD, LAMA3, ARHGEF1, SH2D4A, KLHL29, OTOG, ZBTB24, ADA, PDE7B, TIAM1, OLFM2, FANCA, RALGAPB, PRTFDC1, RIN3, HEATR3, CDK6, DST, APCDD1, WTIP, SPSB1, EXO1, NT5E, SEMA4D, ZNF83, MYOM2, OSBPL3, CEP192, ASAP1, ARAP1, PPP1CA, CSMD1, MYT1L, NRBF2, DGKZ, DENND1A, YEATS2, SLC16A11, MTA3, NECTIN3, C11orf21, LZTS1, RREB1, NCK2, ADD3, STRN3, IGFBP7, PPP2R5C, SIGLEC10, MAP2K6, GPR158, SHANK1, PLB1, ENTHD1, FHL2, NDNF, SLC17A2, ELMO1, SYNJ2, TJP2, PTPRS, CD200, SHROOM3, RPTOR, CUBN, ASXL1, CDH9, SRP68, CARMIL1, AHI1, H4C13, CSGALNACT1, PLEKHA5, PADI2, LARGE1, CIAO1, DTX1, SRRM3, IDE, FAM234B, SPTBN2, CELF2, SUPT5H, ADARB1, NFIB, ACSS1, BATF3, RANBP17, TARBP1, ATAT1, PAX5, SDS, COMMD7, PTPRJ, BRPF3, CASS4, SLC25A21, MYO9A, DCDC2C, IFT122, ERGIC1, PLXNA4, DIDO1, TRIB2, NDFIP2, ACSL1, AFF3, ZFAND2B, PDK1, GALNT18, EMP2, NUDCD3, VPS13B, MACF1, STX1A, IKZF1, TBCD, TACR3, MSL2, FBLN7, EPCAM, GRM7, ATG13, PRR18, ST6GALNAC4, TMPRSS12, ABTB2, TTC28, PAX2, SDK1, ZHX2, SFT2D2, MAP2K2, ITPR3, ISG20, CPNE2, EBF2, VWA3B, LYRM4, RERE, ARL8B, ROBO1, SYNDIG1, KCNK5, ATP8B2, CYP4Z1, MAD1L1, CUL2, CACNA1C, EGLN3, THUMPD2, CCNG2, SORCS2, MSRB3, KCNK10, GRID2, NGEF, ALMS1, MYH9, MVB12B, TENM2, OSBPL10, GATA3, MPDZ, SKA1, KLRC1, SOBP, PTPRT, FHIP2A, ZFAT, MAEA, WAPL, CD6, CD5, CNTN4, CXXC5, MINDY1, MOXD1, ZAP70, IL4R, UNC93A, XPNPEP1, SLC9A9, CRTC3, AGO2, AKT1, TRAT1, GRK5, GALNT11, COA1, MYH14, IL6R, TNFRSF10A, RXFP1, GOSR1, CSTPP1, HMCN1, WFDC1, LPAR3, AK9, EFTUD2, DCHS1, CD8B, ALPK2, MAPK6, GPRC5B, CETP, TSPAN11, TTC17, THRAP3, DOCK9, PRKCB, PSMD14, ADAM32, VPS37C, ZDHHC11, SPAG9, GPCPD1, PADI4, FAM168B, CLIP1, RNLS, RBM28, ADAMTS17, FBXL17, TOX2, QTMAN, ATXN1, RASAL2, AOAH, ABCC4, LZTFL1, PLXND1, RARB, LDLRAD4, FHOD3, MNAT1, ZP1, ABCD3, PIGL, TBC1D22A, FOXO3, TXNL4A, ALOX5AP, MBOAT2, PTPRA, CTNND2, PLAAT5, DPP10, SCN8A, VGLL4, GTF2E1, KIF5C, KDM2B, RAB11FIP4, SLCO1C1, PSME3IP1, ITPK1, REPS1, MYO3B, CSPG4, CCR4, PEBP4, DPH6, VSTM2A, CADPS2, JCAD, TSHR, KANK1, CORO1B, CYTIP, CD82, DEPTOR, FBXO40, RELN, IKBKE, MAST4, TASOR2, FAM107B, NPR2, XYLT1, GRK7, THEMIS, RALGPS1, SLC9D1, HERC3, PLCL2, NIBAN1, ST18, ATM, PACS1, MAPK1, AGPAT3, ZNF462, MMRN1, PTPRE, PTPRN2, RAP1GAP2, TRAF2, STAT1, PAXBP1, KIAA1217, ANKRD55, ALPK1, MSI2, CAMSAP2, RASA3, FLNB, ERBB4, CAP1, CACHD1, ACTN4, LEKR1, CDH1, TRIM35, ZBTB7B, KLF13, NFATC2, ABAT, ESR1, DPYD, PCSK5, TTYH3, ZPLD1, NAP1L4, CCND3, SDCCAG8, UBE2D2, AMPD3, SSBP3, ANXA9, SLC38A1, BRCA2, HOOK3, CDH13, ZC3H12A, DNAJC5B, HPCAL1, HBS1L, CMTM8, STARD9, KCNQ1, NMT2, RUNX1, SPRED2, SPATA31F1, MB, KSR2, CA6, LY96

Column: supp_gkw477_nar-01205-z-2016-File005.xlsx-DMR_List-nearest_genes
Caption: SUPPLEMENTARY DATA
Genes (939): ADD3, AMPD3, CBLN2, PTPRD, MNAT1, IFT122, HIVEP3, MAP2K2, GPCPD1, RRAGC, WNT9A, SLAMF1, NCR2, HVCN1, HEXB, PTPRS, TSPAN2, PLXND1, PIGN, MBOAT2, CDH17, PRKCQ, PSMA6, ANKRD55, EEF1G, R3HDM4, TNFSF10, ST6GALNAC4, SRP68, ZBTB7B, STX1A, PLAG1, ARAP1, CPE, DHRS3, LCP2, SUPT3H, SOCS3, EFTUD2, CNTN4, LYRM4, CASS4, FAT2, HOOK3, CD28, IKZF3, CD8B, ADNP2, SLC25A13, LCT, IKBKE, PIP4K2A, RAD51B, DPH6, THEMIS, SSBP3, TXNL4A, DENND1A, SLC2A1, REPS1, GHR, SLC12A7, DYNC1I2, MBNL2, SFMBT2, GPR55, CORO1B, HMG20A, ADCK2, IFNGR1, EIF4H, STARD9, NIPAL3, DPF3, MSL2, PSME3IP1, CEP41, XYLB, KAT6B, LASP1, SLCO1C1, CD247, QRICH2, PRKN, MRPS25, KCNJ6, GDPD5, CLIP1, AP1M1, GOSR1, SEMA4B, TMEM132B, CACHD1, CD4, TGFBR2, IGFBP7, HERC3, CRYBG3, ITPR2, KIAA1217, ALPK2, CARMIL1, TGFBR1, SNX20, KLHL36, CUX1, RAB37, TPST1, KMT2C, GMDS, COL14A1, AUTS2, N4BP3, NAP1L4, ZFAT, TIAL1, CDKL4, JMJD6, TMEM232, LYSMD4, IKZF1, MINDY1, EIF2S3B, CXCR4, DAPK1, TBCA, TRAK1, HNRNPDL, LZTFL1, NDFIP2, UHMK1, RUNX3, RBMX, TICRR, MAPK10, CXXC5, FAF1, SORCS3, VSTM2A, ADGRA3, KLF10, SNRK, SH3BP5, HELQ, HELZ, ALOX5AP, ACTN4, ACSS1, CPM, FMNL2, TBCD, SUSD3, ZNF675, RUNX1, ANXA6, GRAP2, DOK6, MMS19, SLC38A1, MAPK1, TPRG1, FBLN2, SEC14L1, FHIT, PRF1, RBMS1, SOBP, TMPRSS13, TSHR, CSMD1, ABCD3, ADAM32, CAP1, FMN1, UNC5C, PANK4, VWA3B, KALRN, EDAR, FAM222A, SDS, DNAJC5B, EPHB2, ELOVL6, HMCN1, ENOX1, FGFBP2, DCK, DST, BMAL1, CD5, ZNF462, MAPK6, ACYP2, CTNND2, KLHL29, EMP2, RRP12, PLXNA4, C5orf63, GRK5, ZBTB16, DOK2, RIN2, NDUFS5, ESR1, TNRC6B, AK9, RORC, FASLG, SURF4, ATF1, KCNMA1, CD6, ERN1, ANO10, RND3, PLEKHG7, AGBL3, COMMD7, PPP1CA, PPM1B, GPC6, ACTN1, PREX1, PLCL2, XYLT1, ARMC3, DCDC2C, UBAP1, C10orf90, RXFP1, MSI2, CRTC3, KCND3, RANBP17, MSRA, ZNF429, ADARB2, NFIB, SYNJ2, SCN8A, NECAP2, CDC42SE2, CD9, RIN3, ABR, GSE1, KLRF2, ATXN1, NEK10, ZMYND8, RPS6KC1, MYO1G, UNC93A, SLC17A2, ATAT1, MEGF11, PLAAT5, RAP1A, MTUS1, RETNLB, TNIK, TENM2, POU2F2, ZBTB24, MELK, NUDCD1, KLRC1, TC2N, FAM124B, ATP8B2, TRIO, CCNG2, SIGLEC10, SMAD3, PTPRT, ECT2, ACSL1, FBXW12, ATG13, KCNK5, SFT2D2, TPST2, ADARB1, MYO9A, SRRM3, OTOG, RPS6KA2, CADM1, PRKCB, MB21D2, CHRNB3, CCDC91, ZPLD1, SLC38A4, PDE7B, UCP2, ENSA, PLB1, GRIN3A, GPR75-ASB3, DCHS1, NKD1, ZP1, KLHDC4, ADA, TRIT1, P4HA1, MYT1L, ATP9A, KCNJ4, PUM1, SMAP2, KSR2, SPTBN2, PIGL, CRYBB1, AFF3, NELL2, PTP4A2, MALRD1, MTCL1, SLC1A1, HUS1, CUL3, SHROOM3, ELMO1, BLM, CFAP46, IPCEF1, DAB2IP, MACF1, GLG1, SUN2, CRTAM, TIAM1, EGLN3, PLPPR5, NDNF, KDM2B, CCR4, ALMS1, SLC66A2, AHI1, DGKZ, TMPRSS3, GPRC5B, FBXO16, MYBL2, WDFY2, CETP, NFATC1, SFXN1, PTPRC, SH3BP5L, EGF, PDK1, ITPK1, BRPF3, PTPRA, TMEM63A, EHD4, SBNO2, MEAF6, RERE, LAMC2, TARBP1, CIAO1, SDCCAG8, CSPG4, WFDC1, TRAF2, EXO1, FOXP1, SLC16A11, MRAS, AOPEP, PARP11, RALGPS1, IL6ST, RHOT1, FHL2, VPS37C, CPO, SLC9D1, ABTB2, SKI, HSD17B4, DNAH6, SERPINB1, NET1, SPSB1, PLEKHA1, VTI1A, DTNA, AKT1, RINL, RBBP8, DDX18, LDB2, YEATS2, CLVS1, GSTO2, EVA1C, DNAH11, HIPK2, CFAP54, ANKRD11, SYPL1, SLC25A21, ALPK1, CCND3, NPPC, RHOU, SERPINB9, CA2, GPR137B, DYM, PDIK1L, QTGAL, IDE, CSRNP2, FAM168B, APOL3, DAB1, HTRA1, OLFM2, FGF14, BRPF1, MFHAS1, PLCXD3, SMARCA4, VPS13B, LHPP, RGS3, RBL1, TANC1, GLRX3, UBB, RASAL2, GALNT18, TTC17, BBX, PACS1, AP5M1, RORA, AKAP6, CDH13, GATAD2A, TRIM42, ADAM23, MTFR2, NDST3, BRK1, SLC24A3, CD8A, P3H2, ARID5B, GRID2, USP30, PTPRN2, SNRPA, CCN4, ZAP70, ERCC6, CDH9, IQSEC1, GLB1, MVB12B, LAT, SKA1, DEPTOR, RPTOR, GTF2I, FGF6, CFAP221, CSNK2A1, NFATC2, DNMT3A, OTULINL, MTA3, FOXO3, WNT11, TMEM156, CTDSPL2, ATP6V1G3, PDE4D, OSBPL3, TRAT1, MYO3B, EGFR, ABAT, LYZL1, ITPKB, ZFAND2B, LPAR3, SUPT5H, REEP1, AGPAT3, RAMP3, CACNA1C, TACR3, TMEM106B, KLHL33, NUP50, TNFRSF10A, NMT2, ZDHHC11, GAK, PSMB5, TRPS1, HNF1B, CHRND, MAML3, TTYH3, TMEM200A, CA10, PRKAR2A, OSTF1, LDLRAD4, HIKESHI, RPS6KA1, NOL4L, CLEC16A, ADAMTS17, EVI5, UPP2, ZEB2, HDAC4, MAP2K6, LITAF, DPYD, CHTOP, GRB2, KANK4, CDK6, SARDH, CAPZA2, DGKI, SLC43A1, SERINC5, SGIP1, TPCN1, RESP18, TTC28, STAT1, LIPC, ADGRB1, RELN, MB, UBE2K, SMYD3, ATXN7L1, NCK2, AOAH, ZC3H12A, HBS1L, PARP12, MRPL36, GNAQ, CSTPP1, SPRED2, PASK, LAG3, APCDD1, PAXBP1, NELL1, DNM3, CREBBP, MPDZ, CYP4Z1, PRDM11, PADI4, ARHGEF1, VGLL3, CFAP91, PPM1L, NLRC5, PRG4, ESYT2, ANXA4, RPS3A, NMUR1, NIBAN1, OPTC, TLN2, CHSY1, DIXDC1, CD53, IGFN1, CAMSAP2, RAPGEFL1, UBE2E1, NRSN2, POLR2B, DIS3L2, POU2AF2, CD180, TNFRSF21, TXLNB, PRKCE, DUS2, MYCBP2, CEP192, OSBPL10, RBM28, UCK2, MAST4, PTPRJ, CYTIP, COA1, ZNF589, CTSS, CACUL1, SDK1, KCNK10, JCAD, MAGI1, RHOH, GALNT6, ASAP1, MORN3, RAB11FIP4, SCN4A, FHIP2A, PIK3CG, RBM20, H4C13, RNFT2, ENTHD1, ABHD3, ERGIC1, MYH9, NUDCD3, IMMP2L, BATF3, SERBP1, TTC39C, CDHR3, THUMPD2, SMOC2, AMZ1, LAMA3, PDE3B, PTGER4, ITM2C, PLCL1, VPS13D, SEC14L3, SMURF2, NAA16, MCF2L2, TJP2, C2CD2, HPCAL1, ARL4C, HENMT1, TNK2, ASXL1, LZTS1, KIF5C, ITPR3, DOCK9, TOX2, PELI2, RAP1GAP2, GRB10, GARRE1, FHOD3, GAD2, ZDHHC14, FBXO38, TNFSF14, SLC9A9, DDO, QSOX2, ABI3, ZC3H18, FOXK1, MLC1, TKTL2, SPTY2D1, KANK1, GRK7, HLA-A, PADI2, GABRB3, CDH8, SPAG9, LEKR1, MYOM2, STRN3, PARD3B, VXN, CHD7, LY96, RASA3, ETS1, CMTM8, WAPL, PDE6A, ABCC4, MOXD1, RNF213, IL6R, MAB21L3, COP1, APC, TBC1D22A, KLHL6, ITGAE, DIP2C, PIAS1, ICOS, ARHGEF7, FLNB, PITPNM2, CORO1A, OGG1, PADI1, CD226, GUCY1A2, XPNPEP1, FAM107B, NGEF, TRAPPC9, RNLS, TUSC1, TOM1L2, ANXA9, ARL8B, HIVEP2, HEATR3, RESF1, URB2, PRR18, SUMO2, LIMS2, CPNE2, IL19, UBXN4, ADTRP, CHFR, NPR2, ARPP21, GTF2E1, IL2RB, GLIS3, DCDC1, TMPRSS12, FBXO40, CUL2, SPATA31F1, SORCS2, AKT2, TNFRSF1A, SUMF1, MYH14, APLNR, NT5E, RREB1, RALGAPB, KLF13, MAN1A1, WTIP, IL37, IRAK1BP1, SHANK1, DACH1, VGLL4, CBLB, KHDRBS2, NEMP1, PLPP3, RAN, PRKAG2, NPBWR1, LEPR, EIF2B5, ARL11, DSCAML1, GMNC, TNIP3, FANCA, RPL37A, SYNDIG1, SNTG2, EPHA8, UBE2D2, MAFB, ZNF83, WWOX, GRM7, DTX1, GPR158, ROBO1, FBLN7, CD200, TENM4, THRAP3, GNA14, TBC1D5, PATL2, CCDC14, LHX9, LCN12, ZFYVE9, ATM, EPS15L1, EPCAM, EXT1, PCSK5, DPP10, CCDC88C, AGO2, TRIB2, CUBN, ISG20, STX2, IL4R, ZHX2, VPS11, PIK3CD, ABCA12, AOX1, IL12RB2, KIT, PTGFRN, NECTIN3, PLEKHA5, ZMIZ1, WDR82, GNS, EHD1, TOPAZ1, DIDO1, GALNT11, KCNQ1, ZNF831, PRTFDC1, SH3TC1, PTPRE, WASF1, VRK2, RARB, SERTAD2, ST18, SLC30A8, CD82, CDH1, CA6, CARD11, PAX5, EBF2, PDHX, STX8, MYO10, MAEA, SEMA4D, BRINP1, IL1R2, DRAP1, GATA3, NICN1, AHNAK, FAM234B, TRIM35, MEIS2, MAD1L1, SPOCK2, FBXL17, PTCH1, STYXL1, MMRN1, CYLD, TSPAN14, RPL39L, MSRB3, SH2D4A, CHD9, DEAF1, APBB2, UNC80, QTMAN, RFT1, PSMD14, BTBD17, CD7, SRPK2, HSPA12A, PLEKHG1, TUBGCP2, EYA2, TSPAN11, ABRA, PAX2, ADGRE3, SMAD7, PCED1B, COX7C, ERBB4, R3HDM1, NRBF2, ERI3, HMBOX1, PTPRR, GRID1, CSGALNACT1, CLN8, ABLIM2, TASOR2, C11orf21, WDR27, CELF2, PLIN1, ST8SIA4, SYNCRIP, TMED9, BRCA2, CADPS2, DHDH, FGD3, UBAC2, PEBP4, ATP2B2, ZDHHC21, CCNE1, UGT8, LARGE1, FIP1L1, RFX2, CACNA1A, PPP2R5C, NCAPH, DPP6, SIDT1, KDM4B, ATPAF2
